Paper: PMC12068001
Source: Rummagene, which extracts columns of genes from supplementary tables. Genes are given as human symbols even where the study used another organism, and not in the table's order.

Column: nihms-2076395.nxml-Table_1-Gene_Name
Genes (29): ANK3, ARHGEF7, ARHGEF9, CALR, CANX, CEP112, CLPTM1, GABARAP, GIT1, GPHN, HAP1, HSP90B1, HSPA5, LHFPL4, MAF, NBEA, NLGN2, NPTN, NSF, OS9, RDX, RNF34, SERPINH1, SHISA7, TMEM132B, TMEM35A, TRIM9, UBQLN1, ZDHHC3
